Paper: PMC4364382
Source: Rummagene, which extracts columns of genes from supplementary tables. Genes are given as human symbols even where the study used another organism, and not in the table's order.

Column: v1.xml-Table_I-Gene
Genes (7): ADH1C, ADH1B, ADH7, ADH4, ADH6, ALDH2, ADH1A
